Gene lists read by software from the paper's tables and supplementary files (Rummagene). Names were converted to human gene symbols, whatever the organism studied; row order is not kept.

Genes (20): CDHR1, GABRR1, ZDHHC4, LAMA2, ATG101, DDX3Y, HS3ST4, FGF3, AK5, ALG10, SLC37A1, JAG2, PALD1, SUPT20HL2, TRIM67, SLC7A3, PTPRN2, PRKCZ, SLC1A1, REX1BD
Column: cin-suppl.2-2015-201.nxml--UCSC_REF_GENE
Caption: sites as penalized predictors. The model attaining minimum AIC included 35 nonzero CpG sites (**Table 5**)  AIC-selected CpG sites listed with their chromosome, position, and associated UCSC ref genes, where appropriateGABRR1C12orf77FAM48B2FAM27ASLC7A3FGF3PRKCZHS3ST4ALG10TRIM67DDX3YSLC37A1C19orf60AK5PTPRN2PCDHGA2, PCDHGA3, PCDHGA1PCDH21ZDHHC4JAG2KIAA1274SLC1A1LAMA2C13orf35C12orf44

Paper: PMC4447150
